Paper: PMC3041823
Source: Rummagene, which extracts columns of genes from supplementary tables. Genes are given as human symbols even where the study used another organism, and not in the table's order.

Column: pone.0017259.s003.xls-GTI_top_29_outliers-gene; pone.0017259.s003.xls-GTI_top_29_outliers-hugo_id; pone.0017259.s003.xls-GTI_top_29_outliers-ensg_id
Caption: As stated above and shown in **Table S2**  Twenty nine genes uniquely identified by GTI among the top 100 that were further followed up in this study.(XLS)  Click here for additional data file
Genes (29): ARSJ CCDC102B CCNB2 CENPW CHAC2 EHD2 EZH2 GALK1 IL32 LY96 NCAPG NMU NOD2 NPW NSD2 PLEKHA4 PRC1 PROM1 RASEF SOCS2 SRPX2 TFPI TK1 TREM1 TTK TYMS UBE2T VCAM1 VMO1
